Paper: PMC9027845
Gene lists read by software from the paper's tables and supplementary files (Rummagene). Names were converted to human gene symbols, whatever the organism studied; row order is not kept.

Column: diagnostics-12-00854.nxml--Gene_Name
Caption: Several DNA-binding domains have been identified in DNA-binding exosomal proteins (**Table 2**)  DNA-binding exosomal proteinsAIFM1AIM2CHD5HAND1IGHMRFC3ZNF835ZSCAN12ALBBANF1ZKSCAN8KCNIP3ZNF638
Genes (12): ZKSCAN8 CHD5 KCNIP3 ZNF835 AIFM1 BANF1 HAND1 ALB RFC3 ZSCAN12 AIM2 ZNF638
